Paper: PMC8181794
Gene lists read by software from the paper's tables and supplementary files (Rummagene). Names were converted to human gene symbols, whatever the organism studied; row order is not kept.

Column: main.nxml--Unnamed_0
Caption: false and JP (3 items, 1 = very poor; 5 = very good) [2,3]. **Table 2**  Mean, SD, Skewness, and KurtosisAC1AC2AC3AC4AC5AC6CC1CC2CC3CC4CC5CC6NC1NC2NC3NC4NC5NC6JS1JS2JS3JP1JP2JP3
Genes (13): ADCY2 NDUFA9 HTATIP2 ADCY6 RB1CC1 ADCY4 DR1 ADCY3 JPH3 JPH1 JPH2 ADCY1 ADCY5
